Gene lists read by software from the paper's tables and supplementary files (Rummagene). Names were converted to human gene symbols, whatever the organism studied; row order is not kept.

Genes (518): NOLC1 PRDX3 SEC61G EIF4G2 CAVIN3 MT-ND2 CD99 SAA1 MSN RPS25 NOP10 NHP2 SSRP1 DAD1 DUT RRM2 RAMAC RRM1 MYH10 RPL3 RPS27 UQCRQ RANGAP1 B2M CANX PPIC BOLA3 BIRC5 DST CBX5 GAPDH NCAPG MYCBP HSP90AA1 COMMD6 HMGB2 RPS14 CRIPT PFDN1 RPL32 PFDN4 TPM2 PPIA NUCKS1 MIF SUMO1 HDLBP MTPN KRT6A LAMA3 PSME1 RSL24D1 FAM111A ATAD2 ILF3 PFN1 PRNP STMP1 CCN2 H1-3 HSP90AB1 OCIAD2 PRXL2A C11orf58 SMIM22 MYO10 FUBP1 SMC2 TAF15 PPP2R2A DNAJC9 DYNC1I2 SUB1 CFL1 FAM50A AREG CETN2 SPDL1 NDUFC1 CENPE PHLDA1 SERF2 DCTN2 DHX9 MGST1 FAM162A GHITM S100A2 RAB11FIP1 LSM3 EIF2S2 SEC61B NDUFB6 BTF3 KPNB1 ADI1 TPX2 CD9 KIF11 CAVIN1 SELENOK NPM1 PRC1 TMEM45A CD44 TUBB KRT19 TNIP1 ITGA6 STK17A CTSV CLSTN1 DNAJA2 KPNA2 ZNF593 GABARAP ATP5MG DIAPH3 ZNHIT1 NUCLEOLIN RPL18A NICOL1 COX16 DBI RPS27L CKAP2 COX7B TMEM258 GTF2H5 GCSH PBK PI3 SLC39A6 RACK1 DHRS7 SOX4 DSP UPP1 SDHC ANP32E FBXO32 COX20 ZNG1E SFN PYGB ZNG1A TSR1 RPL10 SPCS2 PRRC2C ROMO1 SKP1 HIF1A FERMT1 SERPINB5 RAD21 ATP5ME EEF1A1 PARP1 PRKCSH CDC37 DDX23 CRYAB TUBB4B PTGES3 DNMT1 PHPT1 LRRC59 KRT7 SNRNP70 ARLN CDK12 SRP14 CDCA8 KRT17 TOMM5 ZNG1B RPL17 COX7A2L CTSB RHOA ARPC3 CCNB2 AATF SFT2D1 MPRIP CCT6A TPM4 CDC20 SLIRP PA2G4 PTTG1 TAGLN2 CLTB TIMP3 CCN1 SNRPB2 EEF2 CST3 CISD2 UBE2C UBTF RPS29 SCP2 ATP5IF1 LIMA1 DSC3 FKBP4 BUB1 HNRNPU SMC1A DCBLD2 EIF4E ORC6 UBXN1 SMC4 ANAPC16 SELENOT RPL39 BNIP3L RPS15 LAMC2 RPS6 TCOF1 NDUFA5 RPL36AL RPL37 NDUFA12 CAMTA1 NDUFB1 EFEMP1 FUS TMSB4X UQCRFS1 LAD1 MT1E TCF25 H3-3A COX7A2 KIF20B CLDN7 C1QBP NDUFB3 MDH1 BEST1 RPL34 UQCRB AP3S1 CBX3 SERPINB4 LAPTM4A GNG10 SRSF4 MYL12B PIN4 ATP5F1E P4HB SELENOW IER3 CYB5A ATP5MJ COX6A1 COXFA4 CTSC ANP32A ATF4 HMGN3 RPL23A TPM3 RBIS DLGAP5 EZH2 POLE3 SVIP KTN1 PAK2 KRT5 KGD4 RPS28 CENPF PET100 SNRPG BNIP3 ATP5PD FTH1 RPS3A DDX39A ENY2 VASP JPT1 PPM1G ARL6IP1 SEC31B HMGB1 DYNLT1 RPL36A PFKP CLTA ESCO2 MT-ND4L OST4 S100A6 MORF4L1 MRPS24 NDUFA3 CCNA2 RPL18 ARHGAP29 ZNF706 MKI67 CCND1 ATOX1 SLC25A5 PRR11 PSMD8 TUBA4A MT1X ADIRF NASP HSBP1 CD151 NDUFA2 TXN ANP32B CCNB1 ATP5MF VIM NME1-NME2 CCT3 SELENOH RPL38 NUSAP1 PLEK2 RPS19 DYNLL1 NDUFA1 RPL10A PPIB TACSTD2 TXLNA RPL22 POMP ATP5PF KRT6B KRTCAP2 MRPL33 SRRT HSPA9 C12orf75 COX6C RPL6 SIVA1 SLC39A7 CALR NUTF2 TTF2 GDI2 RPS7 MYLK IFITM2 TUFM ARHGDIA TPM1 TRIR RPS9 YWHAG KIF23 STMN1 DDOST PERP SLC25A3 DNAJB6 FTL CALB2 SUPT16H MACF1 EIF1AX NNMT GADD45GIP1 CAPZA1 ELOB HMGN2 CD47 SOD2 NFIB RPL7 PLP2 ENO1 ATP5F1C SDCBP USP14 MT-ATP8 TMEM50A SEC62 KNL1 KRT81 KDELR1 CBR1 MYL12A TK1 ECT2 PPDPF KLK6 MYO1B MT2A H3-5 TUBA1C RPL41 MMP7 MRPS6 CAPRIN1 HMG20B SYNE2 HNRNPAB ACTB RPS26 ARL4A SPINT2 SRRM2 HMGN1 TMEM165 DDX17 SYF2 TMCO1 KRT14 RARRES1 USP1 STC1 MAP4 HMGA1 TBCA DSTN SRI DNAJC19 PGAM1 KRT16 STIP1 PTHLH SRSF3 RBM17 ANXA1 NDUFB2 TMPO GOPC RRBP1 NPC2 PAIP2 MCM4 KRT10 NUDC UBE2V1 ST13 CEP55 CKS2 MT-CO2 AURKA NMT1 DSC2 SERPINB3 MICOS10 MRPL12 NFKBIA ABRACL EIF3K SLC3A2 LMNB1 TAGLN UQCR10 RPS13 UBE2L3 COX17 YARS1 H1-4 SPTBN1 C5orf46 RPL21 RPS15A TKT HIGD1A SELENOF LXN PSMC1 GABRP ANPEP RPS18 ANLN EIF3F H3-3B CALM2 EIF3E LRRFIP2 BUB3 HSPA8 RPS2 ATP6V1G1 HDGF TMA7 DEK PPA1 ASPM SRP9 H4C3 TCN1 CHI3L1 NDUFB4 PTPN1 HMMR TMEM59 ATP5MK TOP2A GCC2 MCM3 TCP1 RPS12 ARHGAP11A MYH9 USP7 MRFAP1
Column: Table_1.XLSX-2-CR_cluster_markers-Cluster_0_markers
Caption: Mouse pseudotime vs. CR expression. Arrow-of-time mouse pseudotime genes applied to genes expressed in CR cells  Click here for additional data file

Genes (205): RANBP1 DSG3 POLE3 CSTA ANXA1 SPCS2 RPL17 KRT14 ALCAM TIMM13 AP2S1 SLC39A6 RPL22 DDIT4 PSMB7 MT-CO3 RACK1 HSPA9 MT-ATP8 HNRNPC UBE2V1 NFIC PSAP NASP ARHGDIA SAT1 KRT17 NUDC HSPD1 MCM4 FABP5 C12orf57 DHX9 CTSV SFN PRXL2A PET100 SRP9 PABPC1 ITGB6 NOP16 TXNDC17 ANP32A KRT18 RUVBL1 MRPL12 CAVIN3 PI3 BANF1 RPLP2 AKAP9 ITM2B MYO1B DST HNRNPA2B1 KLK7 GTPBP4 KRT23 SOX4 IMP3 TIMP3 CCL28 HSP90AB1 CSNK2B EZH2 MT-CO2 ADIRF EHF SBSPON BEST1 LAMB3 WASF2 MMP7 GABRP SEC31B RPL8 PTHLH BRD4 SSRP1 SNRPB UCHL5 MT-ND4L FAM3C HMG20B FBL KLK8 PRNP MT-ND4 SMC1A LAMC2 LAMA3 LIMA1 SERPINB5 COX16 SLC25A6 U2AF2 MCM3 HMGB2 TOX4 MT1X KRT16 GAPDH PPM1G LAPTM4A HMGA1 NUCKS1 ANPEP DSC2 YARS1 MT-ND3 VIM KLK10 UPP1 FXYD3 FUBP1 PA2G4 TAGLN2 ATP5F1E PERP RPS8 SNRPD1 RPS16 GPN3 CDKN3 RBBP8 TPX2 MT-ND5 ITGA6 MT-CO1 TUBA1B TCN1 KRT5 RPL41 KRT6A TUBB4B RPL18 EIF4EBP1 TMA7 HNRNPU ZNF593 KRT15 CALB2 MT-ATP6 SAA1 PTMS MYLK NNMT CARHSP1 MT-CYB TMPO CCT6A PPDPF SLPI DEK MCM7 AHNAK KRT81 STMN1 ATAD2 METTL26 SERPINB3 TACSTD2 ENO1 EEF1D MRTO4 GRPEL1 PARP1 MT-ND1 NUCLEOLIN HNRNPR IMPDH2 RPS3 MRPL57 NME1 GMNN RPS9 RPS5 HSP90AA1 TKT SOD1 CFL1 DNMT1 LRRC59 ANP32B MIF B2M ITGA2 HNRNPA1 HSPB1 SIVA1 RARRES1 ORC6 TK1 S100A2 CCNB1 RPS12 PTGES3 CAST TGFBI DSP ALDH1A3 ANP32E BIRC5 AURKAIP1 CALD1
Column: Table_1.XLSX-2-CR_cluster_markers-Cluster_1_markers
Caption: Mouse pseudotime vs. CR expression. Arrow-of-time mouse pseudotime genes applied to genes expressed in CR cells  Click here for additional data file

Genes (471): PBK WFDC2 CCL28 GSN RPL18A DYNC1H1 PLK2 CD55 CCN2 RNF19A SAA1 SLC12A2 ASPM DIAPH3 H4C3 DUT SPTBN1 NUSAP1 PRC1 CBX3 MYH9 COX16 TAGLN SLPI AURKA BPGM NASP S100A6 SNRPG WWC1 IFI16 EEF2 FXYD3 PLAAT3 GGH MACF1 KRT5 KRT18 CEP55 LY6D CCNL2 CTSA TGFBI IER3 SSR4 SULF2 ITPRID2 CPA4 LSM3 HDLBP TPT1 KPNA2 AP1M2 MYL9 TGFB2 KIF11 LIMCH1 TPM1 TYMS THBS1 CCND1 MYO10 HSD17B12 BAG1 DNMT1 S100A13 ECT2 BICC1 RPL13A MT2A KRT6A KRT14 RPL28 KRT8 SAT1 PRR11 TACSTD2 COL6A1 ALDH1A3 CLTB IL32 TK1 INHBA RPL23A GUCY1A1 HMGB2 GSTK1 ST3GAL4 RPS26 REEP3 CRIP2 AARD CD99 H1-4 CTTN RPS27 C1QBP CLDN4 NCCRP1 CCNB1 S100A14 PKIB ATAD2 AHNAK2 CKAP2 PEG10 ABLIM1 GBP3 NIPSNAP1 PALMD ITGB6 TMEM165 HNRNPA3 SMARCA4 TRAM1 MPRIP TAX1BP1 PDCD4 SLC6A14 RFC2 SOSTDC1 ZFAND6 PTMA TPX2 SELENOH GRHL1 BUB3 HMGB1 PAM ADAMTS1 MCM3 DLGAP5 SEC31B KIF20B REXO2 RAB11FIP1 FN1 DCTN1 SFN GCNT2 RPL8 MT1E S100A10 TP53I3 FAM114A1 S100A2 CCNB2 CENPF ACADVL UGP2 CTSV MIA U2AF1 RHOV CALD1 AKR1C3 NTN4 COX17 CAST TNIP1 GABRP HNRNPR NOP58 TGFBR2 CDA RAB25 VASP RPL7 RPS9 PET100 BBLN RIPK2 UBE2H IGFBP3 CDCA8 ID3 EIF3H DSP KDELR1 SLC16A3 EMP1 DDAH2 KRT16 TPM4 CTSB CA2 TRIM2 EXOSC9 TTC3 EDN1 HELLS GIPC1 KRT23 TMPRSS11E MYLK ESCO2 TMA7 RNF213 SMIM22 TOP2A SVIL VPS4B MAGED1 HNRNPK BUB1 SNRPF HSPE1 RPS11 PSMC1 LGALS3 UBE2T H3-3B ARL6IP5 CGN AGR2 CALB2 TNFAIP2 TIMP1 FXYD5 CLIP4 ANP32B PMEPA1 CKS2 GALNT7 WDR1 FABP5 INPP4B LPCAT2 DYNC1LI2 CDKN3 BBOX1 RHOD MYO6 KRT6B SLC25A5 S100A16 RND3 ORC6 NEBL IP6K2 BTG1 CDC20 ATP6V1G1 ITGA6 HAUS1 KIF23 RABAC1 CREB3 SPCS2 CHD3 RBP1 LRRFIP2 RPS29 HNRNPH1 CLDN7 SYTL2 GINS2 SKA2 NDUFB1 PERP CNN3 TUBA1B CTTNBP2NL LBR NABP1 NPM1 UBE2C KRT19 APP PI3 ARHGAP11A S100P OPTN PTTG1IP SMC3 ANK3 PPP3CA NCAPG TM4SF1 KLK7 TYMP FIS1 FAM50A CLTA CLDN1 IL18 MYOF ATP5F1D RANBP1 GSTO1 ITPR2 BIRC5 DNAJC9 CTNNAL1 PTTG1 TCN1 VTCN1 GMNN ICA1 GUK1 TSTD1 MMP7 ATP5ME DCBLD1 CHMP2A CFL1 H2AZ2 KRT15 TSPAN1 VRK1 DSC2 CD151 ALCAM STMN1 CLIP1 AP1S3 TNFRSF11B CYCS SNRPD1 ANXA2 LXN ELF3 CACYBP UBXN1 CST6 CRYAB MAP2 EZR DHCR24 MELTF TGM2 H1-3 FAM111A GOLGA2 CENPW RPL17 SELENOW ANLN GPRC5A CENPE MIX23 KRT7 DBN1 HEBP2 TUBA1A DECR1 DLG1 VCL HMGN1 RPA3 PTHLH LSM5 CCNA2 ATP5F1E ARL6IP1 PARP1 RBBP8 PRNP DEK CDC37 CTSD SLC39A8 CHMP4B PCNA RAN MGP CD59 KDM5B MCM4 PSIP1 RARRES1 COXFA4L3 HLA-E EHF LMNB1 MKI67 EDF1 USP1 LCN2 KIF1C DEFB1 SERPINB1 H2AZ1 FBXO32 RRM2 SLFN5 SLIRP EZH2 TMSB4X CLSPN PCLAF MSN MIF CENPU SH3YL1 HSPB1 ARHGAP18 IVL SMC2 PLOD2 TMPO KRT81 PPDPF TSPO RPL18 MT-ND4L STK38 CDKN2B ANXA1 RASA1 EIF1AX CST3 EXOSC8 RPL22 H2AJ ANP32E BOLA3 HMMR HMGB3 P4HB SDC4 TXNDC17 CRABP2 CXCL1 KLK10 ENC1 SOX4 AKAP13 SPDL1 SRP9 PSAP TCF25 AZGP1 TCOF1 GALNT1 MYL6 KLK5 UBE2V1 SMOC1 ETHE1 SPINT1 IGFBP5 ENAH CD63 RRBP1 RPL21 UBE2L3 RRM1 TXN C5orf46 GAPDH HNRNPM IGFL1 SMC4 ZKSCAN1 FNBP1L RPS12 VIM VAMP8 ECHS1 CAPZB PYGB HMGN2 TMOD3 MT1X ADGRF1 PPIB SAA2 PFN1 CD2AP RPL41
Column: Table_1.XLSX-2-CR_cluster_markers-Cluster_2_markers
Caption: Mouse pseudotime vs. CR expression. Arrow-of-time mouse pseudotime genes applied to genes expressed in CR cells  Click here for additional data file

Genes (457): CXCL14 UBE2Q2 SLC20A1 POLE3 UBE2V1 EZR P4HA2 LUZP1 IFI27L2 PDIA6 KRT81 COTL1 TMX4 ACSL4 SLC25A37 YBX3 PLEK2 RB1 NAP1L4 ZFAND6 MYLK BTG1 KTN1 ADI1 SH3BGRL3 PALMD UBAC1 NFIB ITGB4 ERRFI1 IL18 NFE2L1 HRAS CSTA CTNNAL1 ID1 VDAC2 NDFIP2 EPCAM SEMA3C NDUFA6 SVIP ADH5 RBBP8 TPM1 SLK SPATS2L PHLDA1 SERPINB5 COL7A1 PI3 EIF4EBP1 TIMP3 SYNE2 FABP5 KLF5 IGFBP3 LAMA3 FSCN1 FST RPS26 ATP1B3 HIF1A CA2 FERMT1 VSNL1 AKR1C2 BCAM FBXO32 FXYD3 ITGA2 GLO1 PTHLH C12orf75 MTDH TAX1BP1 KLK8 PTPN13 AP1S3 RPS28 EFEMP1 MAPK6 CKAP4 ANXA3 LAMC2 PALLD KLK7 PAK1 FOXP1 FEZ1 HMGCR BEX3 MRPS10 H1-3 CAMSAP2 NUCLEOLIN CAST SERPINB4 SDC1 CXCL1 ALDH1A3 MMP7 BUB3 RPL22L1 KRT7 COA6 PRSS23 SLC39A8 TP63 HSBP1L1 CYBA SERPINB1 PFDN2 MTAP CLDN4 NETO2 CBX1 NFKBIA MYH10 CST6 ALCAM STK17A GPRC5A MFN2 ASS1 PTTG1 CCDC8 NNMT GOLM1 LXN CA12 ECI2 RECQL IKBIP MMP1 CDH3 SAT1 CEP55 DNAJC9 MPZL1 SMIM22 GJB2 DSG3 CTSV IFNGR1 WWC2 C1orf21 CCL28 MGP KRT8 IER2 MYO1B CARD18 KRT23 GM2A DSP TP53AIP1 ITGA4 KLK6 ZBTB38 TCOF1 RRM1 SERPINB6 ALDOA DCBLD2 BEST1 WDR41 SRP72 KLK10 PCYT1A TPM3 CD55 KRT16 CD44 PLOD2 SLC16A3 SRI TUBA4A B4GALT1 PWP1 EHF TFAP2A COL12A1 GABRP ATP2A2 TFCP2L1 SLITRK6 UBA6 EMB MTPN GCLM FLRT3 ELF3 TMBIM6 TRIM29 ITM2B ACER3 ANXA1 P4HA1 PLSCR1 KRT19 TPM2 HADHA S100A6 PYGL KRT18 IRF6 RAB4A EPB41L2 PSME1 TMSB10 ANPEP MT-ATP8 ATP5MC3 LPCAT2 TMX1 MBNL1 CBR1 YWHAQ TPM4 SESN3 PLS3 IVNS1ABP SOD2 EREG IFITM2 NPM3 DSC3 SLC3A2 TMTC3 HLA-C CD2AP KRT10 ZFP36L1 HSPA4L MT2A ABRACL BAX TMEM45A PARP1 MAP3K20 CALB2 CLCA2 SERBP1 MIF LRAT CASP14 SOX4 LCP1 PTPRZ1 LTBP1 ASPH S100A9 TUBB6 DUT TUBB4B SLC39A6 AREG CST3 TMEM154 TUBA1B KRT6B HMGA1 GSTM3 ARPC2 TNFRSF12A COBLL1 FBL MYO6 PDIA3 MRPL33 SELENOW ENAH DKK3 CDA PKIB GCC2 IGFBP7 TENM2 CASP1 CALML3 NHERF1 HSPH1 LIMCH1 NEFL ARHGAP29 LGALS3 CTSD CSNK1A1 RAB11FIP1 PDLIM1 CLSTN1 CCN2 SFN SLC7A8 TCEAL9 SLC16A1 PRXL2A GOLIM4 RASSF6 KRR1 PA2G4 GLIPR1 MELTF PRNP GSTO1 KRT17 CSRP2 DST CCT6A PEG10 SRP9 TMA7 MAL2 S100A11 WFDC2 SQSTM1 LAMB3 RNF145 TIPARP ACADVL NAV1 RCN2 KRT5 GPR87 DCUN1D5 AKR1C3 CLTB CALD1 GPX2 BID CALM2 IL1RAP PLP2 EIF3K RARRES1 AARD SQLE S100A2 MANF EPGN CLDN7 HSPB1 SERINC2 PTGES3 SBSPON CYB5A GALNT7 FBLIM1 H1-4 PDPN VIM ITGB1 CD63 SLC2A1 KRT14 IGFBP6 EGFR FAT1 LY6E TRIM2 CALU PPFIBP1 RPL17 COL17A1 ATP1B1 LAMP2 PLAUR GJA1 LAD1 ATP2B1 ITGA6 TSTD1 TACSTD2 SAA1 GLRX3 TXNDC17 TMEM237 NRG1 MFF PLEKHA1 GUCY1A1 PKM SRSF3 RPL41 RPL22 H2AC14 PGK1 SNX3 PLK2 UPP1 RPS27L TAGLN DNAJB6 AZGP1 DTD1 LIMA1 PSMD12 CTSC FXYD5 TGFBI STIM2 CAVIN1 RAB38 METAP2 MRPS6 EMP1 PTPRE MED10 RBM17 MT-ND4L TUBB2A GSTP1 EMP3 PTPN1 SPINT1 TCN1 SERPINH1 ARL6IP5 MCM3 FN1 FBXO2 TGFB2 KIF21A TUBA1C SFRP1 NDRG1 ATP1A1 TINAGL1 DUSP6 ENC1 FTH1 MPC1 PTTG1IP PRRG4 MPZL2 CENPW PERP PLAAT3 CTSB SSR3 IFI16 RAB11A KRT6A ERLIN1 PDIA4 S100A14 C5orf46 PRDX1 SLPI KDSR CCND1 CYCS BICD2 S100A8 SEC31B ETS2
Column: Table_1.XLSX-2-CR_cluster_markers-Cluster_3_markers
Caption: Mouse pseudotime vs. CR expression. Arrow-of-time mouse pseudotime genes applied to genes expressed in CR cells  Click here for additional data file

Genes (372): SAA1 DDX17 RPL41 SNRPG SGO2 RBBP7 NEK2 HMGN1 SEC61G RPL23A CSE1L NUDC RACGAP1 NASP HMGA1 ATP5MK HMGB2 CLDN7 NUCLEOLIN KRT8 RPL18A CBX5 TPM3 TTK SERPINB3 USP1 H2AC20 IFI16 MIS18BP1 SLIRP NUF2 DNAJC9 SMCHD1 LAMA3 TXNDC17 HNRNPAB MCM4 CIP2A CDCA8 YWHAH ECT2 PKIB G2E3 NDUFB1 TCP1 NUCKS1 HNRNPA0 NSD2 SPCS2 CD2AP KIF11 RPS27 HJURP CDK1 KNL1 H1-5 SF3B2 H1-2 TNFRSF11B PCM1 IMMT PRR11 NBN RPS18 COX16 NDC80 EMP1 TOP2A YARS1 HNRNPDL KIF2C SMC4 UPP1 ZNF217 SPDL1 TTF2 TPX2 MIF DHX9 MT2A H1-1 AURKA KIF14 SRP14 RBBP8 UBE2V1 CKAP2L LBR NDUFA1 FAM162A CDC20 STIL CDK5RAP2 CDKN1B PCNT DST RPL10 TYMS PIF1 UBTF H4C3 UBE2C BIRC5 CDKN3 IER3 CANX XRCC5 CLTA HNRNPA1 RPL7 OST4 RTKN2 MIS18A TACC3 CXCL1 PFKP RRM1 EPB41L2 H2AZ1 HMGB3 SRP9 FABP5 DIAPH3 KIF20A CCT3 KRT17 CCNA2 TMA7 SERPINB6 NUSAP1 ELF3 TUBB4B ATF4 PCNA CDCA2 EZR KIFBP SRSF3 CASP14 TK1 TUBA1C EXOSC8 TRIR PA2G4 STMN1 ZBTB38 SRSF4 KRT6A KLK8 LMNB1 KRT14 H1-0 SUPT16H NCAPD2 GAPDH HMG20B TOPBP1 COX7B HNRNPD NUFIP2 MYLK H1-3 KIF4A ERCC6L PSPC1 RPS29 KRT19 ENO1 ASPM MT-ND4L DTYMK CENPK FAM111A CEP128 ATP5F1E FBXO5 UQCRB GAS2L3 PARP2 CFL1 RRM2 TMPO AZGP1 SKA1 SERPINB4 GJB2 LIG1 IER2 INCENP KRT81 SGO1 DYNC2I2 TARS1 ADIRF CENPF MELK EPCAM SHCBP1 LRRC59 AURKB TIMM10 FXYD5 CCT6A ILF3 DEPDC1B ARHGAP11A SMC1A FUS TCEAL9 ANLN CDCA3 OXCT1 DUT SLC39A8 RPS26 PSAT1 CEP55 PNPT1 SKA3 ARF1 NCAPG DEK IL18 CCNB1 S100A2 KIF20B CCNB2 CKAP5 RACK1 DNMT1 TPR SLC25A24 PAIP2 SPAG5 GMPS ANP32E UBE2T CDCA5 TM4SF1 ARLN RPL34 COXFA4 PSMG2 BUB1 H2AC14 CALR PHPT1 STIP1 ANP32A PRC1 LAMB3 ATAD2 HSP90AA1 ERP29 RPL18 ARL6IP1 DLGAP5 B2M SNRPB BUB1B PAICS CENPE COMMD6 FTH1 HP1BP3 DEPDC1 TXN PCLAF HSPA9 IQGAP3 SH2D4A CALD1 TUBB CPAP PTHLH COX6C HMMR MRPL12 ZWILCH RAD21 CALB2 DSC3 SRRT ORC6 GTSE1 EIF4EBP1 MET RTN3 BRD8 BUB3 ATP5ME PBK POLE3 ID3 SF3A3 RCN1 KIF22 NCAPH HNRNPU NCAPG2 ANPEP ODF2 MTHFD2 VRK1 EIF4G2 EPRS1 ANP32B SEC31B JPT1 GDI2 RPL17 PPM1G SAT1 DDIT4 KIFC1 SFN PDCD4 TUBA1B KIF23 SMC3 XPO1 MGME1 FUBP1 TKT H1-4 ZWINT SPTBN1 NAP1L1 VDAC1 KRT7 RPL21 KIF18A USP14 CKS2 EZH2 RANGAP1 MT-CO2 BRCA1 HSPA8 PET100 MT1X KPNB1 PHF19 PTGES3 SPC25 HNRNPA2B1 MDM2 PLK1 DDX39A LIMA1 RAD51AP1 ITGA6 DBF4 TUBA1A RPL22 CCT5 ESCO2 PRXL2A KNSTRN KPNA2 CENPU SSRP1 FANCI COX6A1 SFPQ KRT18 CKAP2 EIF2S3 CTSV PARP1 SMC2 MKI67
Column: Table_1.XLSX-2-CR_cluster_markers-Cluster_4_markers
Caption: Mouse pseudotime vs. CR expression. Arrow-of-time mouse pseudotime genes applied to genes expressed in CR cells  Click here for additional data file

Genes (513): TOP2A CIAO2A KRT23 RPL34 CENPE AHNAK2 ITPRID2 C11orf58 PAIP2 CKAP2 PTTG1IP AZGP1 LASP1 NDUFA1 ACAT2 TSPO CDK12 RSL24D1 POLR2K UBE2C SMC2 PHPT1 SGO2 MT-CYB FEN1 PICALM RBM8A ACADVL MIX23 GTSE1 CALD1 S100A13 KRT17 CYFIP1 C1D PMPCB KRT19 SSR4 DBI SPCS2 COX7B DDOST RPS29 DLGAP5 TPRKB ATF4 ZWINT MACF1 NDUFA12 FKBP5 KIAA1143 FNBP1L KGD4 DPY30 RRBP1 GAPDH MDH1 KRT7 S100A2 COX20 MAD2L1 DUT SRSF7 YWHAE CAPZB H3-3B RPL39 B2M TCF25 MAP4 ATP5PF RPL22 MTPN ATP5F1E CD9 MRPL12 DYNLT1 FAM133B ATP5MK ELOC U2AF1 AREG P4HB EIF3F ERH EIF4E TVP23B SPTBN1 RPL8 BLOC1S2 NDUFA5 MKI67 PCLAF CMC1 SAP18 PPDPF LYPLA1 MGP SGO1 MRPL50 RBIS EDF1 COXFA4 SERPINB3 LSM5 RPS27 UQCRQ TKT HAT1 SEC31B ZNF706 NOP10 TRMT112 DNAJA2 TMA16 RAN NDUFB3 MIF ELF3 PERP SLIRP HECTD1 PSMA4 DDRGK1 CCNB1 SELENOK PSMC1 MYH9 KRTCAP2 HSPE1 ARF5 RPL28 SPC25 UTP11 NAA20 MRPL18 MT1E SLC25A6 SRRM2 VIM PI3 ATAD2 RPL10 LTBR MPRIP PTN ATP5F1C H3-3A RAD51AP1 PSIP1 DDX18 EXOSC8 HMGN1 APP CAVIN3 RPL38 ZNG1B MICOS10 MT-CO3 MRPS24 HJURP FKBP3 DNAJA1 KRT16 FMC1-LUC7L2 RPF2 CD99 KLK7 CFAP298 RPA3 SEC61G HMGN3 ENY2 TGFBI STMP1 RNPS1 GOPC RHEB TUBA1A SNRPG EIF5 BZW1 RARRES1 SMC4 NDUFAF2 H3-5 KIF1C HMGB1 UBXN1 ZNG1E SNRPE CTNNAL1 EIF3M COX16 CANX KIF20B LSM6 EIF5A CALB2 GGCT DDX17 HPF1 CST3 PBK BRIX1 NDUFB6 CDK1 RPS3A MT-ND4 SPDL1 CDC37 VCL ASPM NUF2 RPS11 SKP1 OPTN IL18 CPA4 SELENOW BTF3 GRSF1 ATP5IF1 CENPU APLP2 RPS12 DCBLD1 DHFR MYO1B ALDH1A3 LSM3 KRT8 KRT6B ATP5MG SELENOH TMEM258 RFC3 SVIP HLA-E HSPA8 SRP19 TAF9 C1QBP HMG20B TRIP12 CD44 MYOF GGH RPL23A SNRPF EIF4A3 PPM1G MYL12A HMMR CENPK NFKBIA EIF1AX HUWE1 ERP29 MT-ND2 MRPS18C GPR87 RPL36A HMGB3 RPL7 CMC2 TM4SF1 PET100 RPL17 CKS2 HIGD1A SUB1 MRPL42 GSTK1 DNAJC8 MT-ND4L TXNDC17 PFDN1 DYNC1I2 LAMC2 H4C3 RRM1 PFKP SELENOT EIF3E RAB11FIP1 FXYD5 RPS9 SLC25A5 HELLS SUMO1 SELENOS VASP RPS25 ATP5MJ MRPL22 CCND1 IFT25 CTSB RPL6 CLDN7 TUBA1B ANP32E CBX3 DEPDC1 RPS2 HNRNPA3 NDC80 CFL1 HNRNPA1L3 TUBB4B TAGLN2 RPSA2 SON KRT81 CLSPN DSP MRPL13 CYB5A HES1 PTS AFF4 SLPI PSMB2 MAGOH KRT5 DYNC1H1 HM13 CHD3 ROMO1 PSMB3 TMEM165 RBBP8 MRPL33 CAVIN1 CSNK2A1 DDIT4 VBP1 CYP51A1 NDUFB4 PRDX3 DST TXN PFDN4 SNRPD1 CALM2 UPP1 ATP5ME TMEM242 CENPW RPL41 CENPF RPL21 TPM1 BUB3 VPS29 GPRC5A EHF HDLBP FABP5 RAP1B PPP4C IER3 SNRPA1 FAM162A UBE2T PPIA STMN1 CDC20 TPM4 RBX1 CDC26 SRI MYCBP FAM50A CDKN3 DAD1 NDUFC1 MGST1 KRT6A TNIP1 CD151 H2AC14 ADIRF PFN1 KDM5B ANPEP RANBP1 PTTG1 HNRNPM CAMTA1 AP3S1 GINS2 UBE2I UBE2H PABPC1 FTH1 RPS5 PTMS KPNA2 EZR COX17 UQCRB ARL4A VRK1 RACK1 RPS26 MMP7 PCNA GNG10 OST4 SNRNP27 DEK ITGB6 RBMX IGFBP3 H2AZ1 FRG1 CDA NMT1 MEST H2AZ2 SRP14 YBX1 MORF4L1 NDUFB1 CCL28 COX6C PSAP MT2A HMGN2 CLTA ENC1 UBE2V2 POMP MT-ND5 COX7A2 NCAPG CLTB PGAM1 CST6 CAST AHNAK UBE2V1 PTMA NPM1 CNIH4 TBCA DSC2 PPIC DYNLL1 LLPH MAGOHB SPINT1 KDELR1 EIF2S2 MT1X ST13 RPS7 NOP58 MSN KRT14 HSBP1 CALR RPL18 EEF2 TAGLN RPS8 HNRNPK DNAJC19 GABRP THOC3 UBE2L3 TOMM5 BUB1 SLC25A3 ATP5MF ESCO2 SEC62 GMNN CISD2 PDCD5 UQCRFS1 LGALS3 SAT1 HMGB2 RPS18 DBF4 EMP1 PYGB SRP9 TPT1 RPL36AL SNRNP70 BOLA3 ERGIC2 NUSAP1 ATF6 CACYBP PLK2 SERPINB1 KRT15 NME1-NME2 NHP2 GCSH RPL18A CYCS SUMO2 PPIB PRC1 BCLAF1 TCEA1 TMA7
Column: Table_1.XLSX-2-CR_cluster_markers-Cluster_5_markers
Caption: Mouse pseudotime vs. CR expression. Arrow-of-time mouse pseudotime genes applied to genes expressed in CR cells  Click here for additional data file

Genes (299): GALNT7 PNISR RPS15 KIF11 MAGOH AZGP1 DEK PSMB5 SELENOH MT2A SMARCC1 P4HB UQCRB HSPE1 APP SUGP2 TCN1 TPM2 PMEPA1 TXN HUWE1 UBE2I RPL37A EEF2 SLC39A7 RPS13 ATP5MF RPL37 GSTO1 GOLGA2 H2AZ1 OS9 SNRPF MT-CO1 RPS25 KTN1 ELF3 UQCRH ALDH1A3 AURKA MT-ND4L FTL CHD9 MT-ND4 BNIP3 NKTR COX16 UQCRQ PYGB CHD4 GABRP NDUFB1 MT-CO2 SLIRP RAN ATP5MK RPS2 SAT1 S100A2 COX7B PSAP ACADVL CHCHD2 PFDN4 EIF1AX RPL22 ENY2 SEC61G SERF2 TOP2A ITGB6 RPS15A RPS7 EMP1 BRD2 ATP5MJ DIAPH1 H4C3 DHCR24 CENPE RPS26 MT1X DSP PPIA RPL10A COX6C KDELR1 B4GALT1 CALM2 HMGB2 KLK7 HMGB1 IQGAP1 ATP5IF1 ZMYND8 MIF MRPL33 RPL36A RPL27 VMP1 ANPEP ALCAM UQCRFS1 PDCD5 LGALS3 CKS2 INHBA CHD3 DLGAP5 SRP9 ST13 RPL41 RBIS MT-ATP6 ATRX SEC31B KRT14 EIF4G1 TGFBI MT-ND3 KRT19 ZNF207 POLR2L BSG PABPC1 MT-ND1 HMGA1 SLPI RPS3A ATP2A2 TMF1 ATP5PF MT1E TFCP2L1 SRRM2 CENPW HMGN1 AKAP9 EXOSC8 CDCA8 CTSD RPL21 CCNL1 H3-3B GLS HMGN2 NDUFC1 CLIP1 APLP2 GOLGB1 NEDD8 RNF19A RPS28 COXFA4 ITGB4 CCNL2 TGFB2 NUSAP1 SDC4 AFF4 KRT7 MRPL52 LGALS1 RPL34 RBM25 DOCK5 SPECC1 ATP5MC3 OST4 NCAPG FLNA SNRPD1 RPS27 LSM5 ZFP36L1 HSBP1 NPM1 RPL10 ATP5ME SLC16A3 NDUFA1 TPX2 CSTA RANBP1 KRT5 COX17 NDUFB4 RPS19 RPS14 DDX17 MT-CYB UBE2V1 RPL39 DYNLL1 CANX LAMB3 NDUFB3 EIF4G2 TRIP12 AHNAK SNRPG PRRC2C TKT MT-ND5 RPL17 THBS1 IGFBP3 HMMR LSM3 TAGLN CPA4 SLC25A5 DSG2 FXYD5 ELOC RPL7 CKAP2 TMA7 AHNAK2 TXNDC17 CENPU GPRC5A DSC2 RPL38 RPL18A ATP5F1E TMSB10 CACYBP HIGD1A LAMC2 SUMO2 KRT10 LXN RRBP1 DYNC1H1 ROMO1 PRC1 MACF1 H2AZ2 PTPRF ADAR SPTBN1 CCL28 MT-CO3 RBX1 FABP5 PTPRK SRI CAST WSB1 FOS MT-ND2 YBX1 IER3 H1-3 ATP5MG GSTP1 PCLAF SLC25A37 LASP1 RAB11FIP1 TUBA1B NOP10 PTTG1 MPRIP MYO6 LAMC1 TMOD3 TMEM258 CLDN7 COMMD6 CYCS KRT16 ARPC3 RARRES1 MICOS10 MYLK SNRPE DYNC1LI2 PLK2 CTNNAL1 RPL6 CD44 GOLGA4 CASP14 MORF4L1 RPL23A RPS29 UBE2C DCBLD1 PTMA NDUFA3 MYOF RPS18 DBI VIM MKKS MT-ND6 MT-ATP8
Column: Table_1.XLSX-2-CR_cluster_markers-Cluster_6_markers
Caption: Mouse pseudotime vs. CR expression. Arrow-of-time mouse pseudotime genes applied to genes expressed in CR cells  Click here for additional data file

Paper: PMC7227401 (part 2 of 5)
